Source: Rummagene, which extracts columns of genes from supplementary tables. Genes are given as human symbols even where the study used another organism, and not in the table's order.

Genes (8): HSPE1, NEDD8, ATM, CHEK2, ATR, CHEK1, BRCA1, SNRPE
Column: 41598_2024_77775_MOESM1_ESM.docx-0-Gene

Paper: PMC11522384
